Paper: PMC9822738
Source: Rummagene, which extracts columns of genes from supplementary tables. Genes are given as human symbols even where the study used another organism, and not in the table's order.

Column: JAMC2022-7890856.nxml--Sample
Caption: Sidi Bel Abbes, Mostaganem, Mascara, Tiaret, Naâma, and Bechar in west Algeria (Figure 1). **Table 1**  Geographical origins of honey samples from western regions of AlgeriaS1S2S3S4S5S6S7S8S9S10S11S12S13S14S15S16S17S18S19S20S21S22S23S24S25S26S27S28S29S30S31S32S33S34S35S36S37
Genes (19): RPS25, RPS13, RPS26, RPS20, RPS15, RPS5, RPS16, RPS19, RPS17, PSMD1, RPS28, RPS23, HTR1E, FAU, RPS21, RPS29, RPS27, RPS24, RPS18
